Paper: PMC13644092
Source: Rummagene, which extracts columns of genes from supplementary tables. Genes are given as human symbols even where the study used another organism, and not in the table's order.

Column: v1.xml-Table_3-Gene
Genes (6): CD27, CXCL10, CXCL13, MZB1, REG3A, VWF

Column: v1.xml-Table_3-Gene_1
Genes (5): CD27, MMP1, MUC5B, MZB1, SPP1

Column: v1.xml-Table_4-Gene
Genes (8): CD27, COMP, CXCL10, CXCL9, MMP1, MZB1, REG3A, SPP1

Column: v1.xml-Table_4-Gene_1
Genes (10): CD27, CHI3L1, COMP, CXCL10, CXCL9, KLK7, MMP1, MZB1, REG3A, SPP1

Column: v1.xml-Table_5-Gene
Genes (9): CD27, COMP, CXCL10, CXCL11, CXCL9, GREM1, IDO1, MZB1, SPP1

Column: v1.xml-Table_6-Gene
Genes (14): BARX1, CD300E, CDH17, CHI3L2, DCLK1, GABRP, GREM1, HAS1, KRT20, MUCL3, MYO1A, S100A12, SERPINA1, TFF2
